Gene lists read by software from the paper's tables and supplementary files (Rummagene). Names were converted to human gene symbols, whatever the organism studied; row order is not kept.

Genes (69): ADM AGRP CCL2 CCL20 CCL3 CCL4 CD40 CD40LG CHI3L1 CSF1 CSTB CTSD CTSL CX3CL1 CXCL1 CXCL16 CXCL6 EGF ESM1 FABP4 FAS GAL GDF15 HAVCR1 HGF IKBKG IL16 IL18 IL1RN IL27 IL6 IL6R ITGB1BP2 KITLG KLK11 KLK6 LEP MB MMP10 MMP12 MMP3 MMP7 MPO NGF PAPPA PECAM1 PLAUR PRL PTX3 REN RETN RNASE3 S100A12 SELE SELPLG SIRT2 SPON1 SRC TEK TF TNFRSF10B TNFRSF11B TNFRSF1A TNFRSF1B TNFSF10 TNFSF11 TNFSF14 VEGFD XPNPEP2
Column: DataSheet1.xlsx-Suppl_Table_4-Supplementary_Table_4_MR_results_of_VAT_to_90_proteins
Caption: Click here for additional data file

Genes (65): ADM AGRP CCL2 CCL20 CCL3 CCL4 CD40 CD40LG CHI3L1 CSF1 CSTB CTSD CTSL CX3CL1 CXCL1 CXCL16 CXCL6 EGF ESM1 FABP4 FAS GAL GDF15 HAVCR1 HGF IL16 IL18 IL1RN IL27 IL6 IL6R ITGB1BP2 KITLG KLK11 KLK6 LEP MB MMP10 MMP12 MMP3 MMP7 MPO PAPPA PECAM1 PLAUR PTX3 REN RETN RNASE3 S100A12 SELE SELPLG SIRT2 SPON1 TEK TF TNFRSF10B TNFRSF11B TNFRSF1A TNFRSF1B TNFSF10 TNFSF11 TNFSF14 VEGFD XPNPEP2
Column: DataSheet1.xlsx-Suppl_Table_5-Unnamed_1
Caption: Click here for additional data file

Genes (24): AGRP CSF1 ESM1 FAS GAL GDF15 HAVCR1 HGF IL16 IL1RN KLK6 LEP MB MMP7 MPO PLAUR REN SELE SELPLG TNFRSF10B TNFRSF1B TNFSF11 TNFSF14 VEGFD
Column: DataSheet1.xlsx-Suppl_Table_6-Unnamed_1; DataSheet1.xlsx-Suppl_Table_6-Unnamed_2; DataSheet1.xlsx-Suppl_Table_6-Unnamed_15
Caption: Click here for additional data file

Paper: PMC8850399
